Source: Rummagene, which extracts columns of genes from supplementary tables. Genes are given as human symbols even where the study used another organism, and not in the table's order.

Genes (12): ACTC1, ANXA2, FGB, FUS, GAS2L2, LMNA, PKLR, PSMB6, SETD5, TCF20, TUBB4B, ZC3H18
Column: APJCP-25-4447.nxml-Table_2-Gene_name

Genes (22): ANXA5, APAF1, ARHGAP1, BLTP1, CAMTA1, CASP8, CASP8AP2, CCNDBP1, CDKN1B, COL3A1, COL6A3, GABRA4, GSTA1, HSPD1, IFI27, ITPR2, KRT18, KRT8, KRTAP5-10, MXRA5, PRSS36, TRAF2
Column: APJCP-25-4447.nxml-Table_3-Gene_name

Paper: PMC12008332
